Source: Rummagene, which extracts columns of genes from supplementary tables. Genes are given as human symbols even where the study used another organism, and not in the table's order.

Genes (27): ALX1, BACH1, FOSL1, FOSL2, FOXC1, FOXC2, FOXF2, FOXG1, FOXK1, FOXM1, FOXN2, FOXQ1, GATA4, GATA6, KLF10, KLF4, KLF8, OVOL1, OVOL2, RUNX1, RUNX2, SOX11, SOX4, SOX9, TFAP2A, WT1, ZBTB38
Column: bsr-42-bsr20211754.nxml--EMT_TFs
Caption: DNA-binding EMT TFs and discuss their involvement in EMT including their known direct targets (**Table 2**)  Other EMT TFsE12/E47KLF4KLF8KLF10FOXC1FOXC2FOXQ1FOXK1FOXG1FOXM1FOXF2FOXN2FOXO3aSOX4SOX9SOX11RUNX1RUNX2GATA4GATA6WT1GoosecoidSix1Prrx1Elk3BrachyuryFOSL1FOSL2JunBOVOL1OVOL2ALX1ZBTB38TFAP2ABACH1

Paper: PMC8703024
